Paper: PMC5533708
Source: Rummagene, which extracts columns of genes from supplementary tables. Genes are given as human symbols even where the study used another organism, and not in the table's order.

Column: 41598_2017_Article_5748.nxml--Interacting_protein
Caption: and manually annotated from the literature and the publicly available databases BioGrid29, IntAct30, and STRING3**1**  List of TANC interactorsDomain architectureα-internexinCAMKIIαCASKCBY1CDC5LCENPQCEP120*CEP128CNTRLFBXW11FMRPFodrinGKAPGluR1GRIPHomerINPP5ELATS2MAPRE1MOV10MINKNINLNR2BNR2C2NXF1PAK7PCM1PPP1CAPPP1CCPRICKLE1PRICKLE2PSD-95SAP97SCRIBSHANK1SPIRE2TNIKXPO1 (CRM1)YWHABZYX
Genes (32): CASK, CBY1, CDC5L, CENPQ, CEP128, CNTRL, DLG1, DLGAP1, FBXW11, FMR1, GRIN2B, GRIP1, INPP5E, LATS2, MAPRE1, MINK1, MOV10, NINL, NR2C2, NXF1, PAK5, PCM1, PPP1CA, PPP1CC, PRICKLE1, PRICKLE2, SCRIB, SHANK1, SPIRE2, TNIK, YWHAB, ZYX
